Paper: PMC10792078
Source: Rummagene, which extracts columns of genes from supplementary tables. Genes are given as human symbols even where the study used another organism, and not in the table's order.

Column: 41598_2023_50811_MOESM1_ESM.pdf-0-Gene_name
Genes (6): HERC1, LAS1L, SURF6, TMA16, DDX55, TEX10

Column: 41598_2023_50811_MOESM1_ESM.pdf-0-Ensembl_ID
Genes (7): TMA16, LAS1L, SURF6, DDX55, HERC1, TEX10, AFG2B
